Gene lists read by software from the paper's tables and supplementary files (Rummagene). Names were converted to human gene symbols, whatever the organism studied; row order is not kept.

Genes (19): CERS6 PCDHAC2 THSD7A RNASEH1 ATP2B4 ELMOD2 PCDHAC1 G3BP2 OXCT1 IL6ST PTPRJ ZNF106 ERAP1 DNAJB14 STT3B MAN2A1 SPOPL MID2 TBC1D9
Column: koni-06-11-1358332.nxml--PD-L1
Caption: a preferential co-expression of immune-inflammatory genes in relationship with PD-L2 as opposed to PD-L1 (**Table 2**)  Gene transcripts that are most strongly co-expressed in PD-L1 and PD-L2 overexpressing PCC/PGLs from the TCGA data set (n = 184)Gene SymbolCD4ARHGAP30CTSSFERMT3MS4A4AAOAHCASP1IL10RAPLEKSASH3CPVLC1QCIL12RB1MS4A6ACTSCFPR3HCKSECTM1SIGLEC1

Genes (19): IL10RA CASP1 SECTM1 SASH3 AOAH FERMT3 CPVL MS4A6A C1QC CTSC MS4A4A ARHGAP30 SIGLEC1 CTSS CD4 PLEK HCK IL12RB1 FPR3
Column: koni-06-11-1358332.nxml--Unnamed_3

Paper: PMC5674959
